Paper: PMC4534026 (part 1 of 2)
Gene lists read by software from the paper's tables and supplementary files (Rummagene). Names were converted to human gene symbols, whatever the organism studied; row order is not kept.

Column: 12864_2015_1783_MOESM3_ESM.xls-Table_S4-Node_1_gene_symbol_of_one_node
Genes (680): TNS2, MARCKS, NME9, RAP1GAP, LILRA2, CCDC15, KRTAP3-2, KIAA0513, FAM111B, NADK2, PPIA, TBC1D19, CNOT1, RAB3GAP2, HERC2, CENPW, GFRA2, SPICE1, ARLN, POTEE, CDCA7, SLC25A47, MYO3A, LRRC49, ABI2, PRSS50, H2AC17, RRAGD, KLF12, PITX2, LYSMD2, VWDE, RGS13, CES2, OLIG1, ASAH2, MANSC1, EXD2, VWA8, CDC14A, FBXO39, GLCE, AGAP4, MRPL3, RBFOX2, PRTFDC1, ZFP69B, KLRB1, SAP30L, NIBAN1, ACAP1, TTC12, PRG4, SPC25, HGFAC, EBPL, ALOX5, ENC1, ARHGAP27, CYP27A1, HEATR3, CCDC80, CEACAM4, LRCH4, MSI2, ANAPC1, AIP, HEG1, FUT8, RPL36A, C18orf54, NME5, ZGRF1, HMMR, FANCM, PGD, ATOH8, DHRS4L2, HEYL, MRAP2, OCLN, NUSAP1, PDE5A, H1-1, PBK, BORA, CDK4, ENDOD1, GASK1B, P2RX1, HMGB2, RNF122, FCMR, SEPTIN11, BHLHE40, USB1, NUF2, KIAA0825, NCOA7, ITGB3BP, POLQ, AADAT, KRT17, MAF, FIRRM, TIGD5, ARFGEF3, SLAMF7, HMCN1, NARS2, SFN, PIGU, TMEM123, PAN3, GPC5, SHISA5, PDE4D, CEP55, TMTC4, RTTN, TTLL10, NIF3L1, PTGES, HELLS, NDRG1, USP1, RBM39, KPNA2, NECTIN4, ADAMTS10, ST6GAL1, SPR, RPS27, PARP16, SET, PRAMEF7, TMEM237, KIF18A, H2AC16, MOXD1, IQSEC3, ZNF607, MCM6, MYO9A, KRTAP5-4, FAM156A, PRRX1, TTC19, ENPP7, EIF4E3, KLHL23, PRDM15, C3AR1, RLIM, CHST8, PPP3CB, PHACTR2, ESR1, SHCBP1L, ANK1, TXNIP, DIAPH1, H3C11, SNRPN, SGCG, SPRY2, CHML, TTC14, SGK1, PLD3, TRIM71, TMEM144, H2AC8, H2BC9, CNTNAP1, SOCS6, OR2A14, SORBS2, CCL3, MIS18BP1, CEP57, DLGAP5, ZNF649, DHRS3, SMCHD1, RPL30, IMPDH1, H2AC11, SPRYD4, SEMA3A, ZNF521, THAP5, RGS2, GMFG, H2AZ1, CCDC186, MRPS16, PANX2, TGFB2, MTCL1, AMBRA1, CNR2, WARS2, RELB, ZNG1A, EFEMP1, UBXN6, SAAL1, CEP97, KIF23, BCCIP, CPEB1, PDGFC, CRNKL1, HEMK2, RPS11, LTA4H, SEMA3E, C10orf71, PLXNB2, FAM177B, JUNB, SLC35G1, EIF3M, ETFB, ATP1A2, NUDCD1, RPS19, EXOC6, CCDC14, GPR55, LIN54, MTSS1, IL17RD, UBE2N, GTPBP3, COX4I2, PCNP, CEMIP2, RGSL1, LRRC40, TDRD1, SLC35D1, OR2D2, TCTN2, ZNF610, TLE5, CXXC4, C7orf33, SETDB1, H4C2, ITGA2, CYB5B, CCDC18, ACAT2, MAPK8IP1, POTEM, CNN3, PRPS1L1, MED4, FAM43A, TSLP, CAND2, DBR1, SULF2, ZFYVE16, DEPDC4, RYR2, MAD2L1, FGF9, TOP2A, CD82, ALOXE3, KCTD11, LDLRAD2, NOC4L, H4C6, HMGCR, NETO2, MDH1B, MCM4, TMEM38A, H2BC14, TLR5, DNAJB13, CKAP2L, TMEFF1, FRZB, ARHGAP11A, SLC38A3, ANXA3, GINS1, RPL6, RAD51AP1, ZNF354C, PUS10, RASGRF1, CFAP107, TPX2, BRIP1, DCP2, CARNMT1, ESCO2, WDR33, FAM9A, CEBPA, ADGRF5, TMEM71, KRTAP5-2, PCLAF, CCNB1, FANCL, CDKN3, POLR3H, PTH2R, PNPT1, CATSPER1, H3C8, STIM2, ODR4, SYNDIG1L, WFDC2, KDM5C, SPMIP8, OLA1, DROSHA, CAMK4, NDFIP2, ZNF770, MYL2, PPA1, FAM111A, TMEM229B, TTN, KARS1, AEBP2, ZCCHC7, HELB, THUMPD3, SMARCAD1, STK11IP, ABCE1, DKC1, CFAP57, ATXN3, MMP20, RHOQ, SLC9A4, ASF1A, ACVR2B, CCDC107, TAF1D, SLC35E3, NAB1, HNRNPF, ETV5, PLS1, ZNF518A, ECT2, CABIN1, XRCC2, ADM, ZNF408, FAT4, NRP1, CCNB2, THADA, MAP3K19, INTS7, DNAH14, ATP8A1, POTEF, EXO1, PRC1, EEF2K, FANCI, ANLN, LAYN, RRP15, AGO3, RUNX1, CCDC70, MAGEB18, TTK, PRB3, MIS12, PTP4A1, CENPU, OR1A1, SHISAL1, DCHS1, ZNF510, H2BC12, NDUFA12, SLC16A9, MPHOSPH9, ZNF681, LIMK1, LIG3, MYBL1, MXD1, UBR7, TRA2B, ALPL, NPAT, DEPDC1B, NES, ASPM, ACKR5, PLPP3, FXYD4, CDC5L, RPL17, FBXL4, TMEM67, RIIAD1, KIF11, MSMO1, NGDN, CASP3, CHST1, NDC80, SCAPER, KDM6A, SCCPDH, NPM3, SLC4A7, TMA16, TYMS, C4orf17, CHRNA6, PRPF4, FBN1, NBAS, BST1, ZWILCH, SLFN13, NASP, UBE2T, FAM217A, DENND2C, ZBBX, H2AC13, TMPO, CLSPN, TRPA1, KIAA1328, CDC6, RSPH10B, RPL24, EIF2S3, SCAMP1, NUDT4B, BBS2, FRAT2, CCNE2, ANKRD36B, A4GNT, SLC5A3, MRPL38, KIF9, ACVR2A, ZNF177, ST3GAL5, METAP1D, RPL22, CEACAM5, SOX5, BMP6, SLITRK2, TMSB4X, IGFBP5, CADM1, KIAA0930, TRIB2, ID1, FANCC, ZNF598, FBXL8, HFM1, RAVER2, OR7D2, UHRF2, IL11, RCOR2, SPAG5, TAAR1, CHRFAM7A, RNF169, CHEK1, CRYAB, SLF1, MTERF3, CDC7, TCFL5, SHROOM2, BCAT1, PHOX2A, SHANK2, NT5C3B, GET4, TPK1, CENPE, ALG10B, SGO1, ZNF680, SRXN1, TSN, NFIB, OR5AK2, CDKL2, NTAN1, CCDC34, RFC3, MRM1, MYLIP, BUB1B, PTBP2, DHRS4, RUNX3, MSH2, CCDC25, RING1, NHLRC2, HACE1, PRKCI, LAMA1, FYB2, C4orf46, SCN2A, RBBP4, ZMYND12, CDH8, MCF2L2, ZNF254, KIF14, KNTC1, PRKAA2, PRDM16, CRIM1, FRAS1, SPMIP3, HSD3B2, AIDA, OR2T33, ANKRD36, PCDH8, SNRPF, PTMA, PUM2, DDAH1, CYP26A1, FAT2, CENPF, INTS4, SFMBT2, QTRT2, RPL7, ZNF100, NRBP2, MAP4, H2BC13, DIAPH3, PTHLH, COL5A2, ZNF286A, MACIR, XRN2, KIF20B, PHF14, POR, CENPO, COMT, IRS2, BEGAIN, ABCD3, ITGAL, PRKACB, DCK, COL25A1, GPNMB, EIF1B, CARS2, BUB1, H2BC11, MACROD2, H1-3, ATG2A, MUCL1, H2AC18, SLC22A23, PPIAL4A, MAGI2, TRIM10, ADAM22, CDH3, ARRDC3, TOMM70, STOML3, CENPK, GALM, EGLN3, RAB3IP, SDHC, TAF1C, RUNX2, BIRC5, LAMB1, LYPLA2, MEIS1, AAK1, TMEM158, CPSF6, DHX57, APH1A, MGME1, DYNC2H1, CSE1L, ADAMTS12, MRE11, XPO1, HES1, CCDC6, ALG10, WDHD1, GTPBP10, HPS6, BMF, GUCY1A1, LPAR6, RTRAF, MICAL3, MBD3L2, ENDOG, ADAMTS19, ATR, CYP4F3, DCTN4, OR7D4, PPIP5K2, CPLANE2, CSPP1, AMELY, ETV1, CPAP, TC2N, NEUROG1, PLEKHB1, CEP112, POLR3F, LRRN2, PCP2, BRCA2, ISL1, CADM3, FEZF1, ANXA6, HJURP, SPINT2, NCAPG, PHF20, H4C13, CKS2, UNC5C, HS2ST1, ADAMTSL3, H2BC18, CHMP4C, IL40, TENT4B, IPO13, HYCC1, EXOSC9, ZKSCAN7, CCT4, GRM7, MBD5, FBXL16, OTUD3, KCNE4

Column: 12864_2015_1783_MOESM3_ESM.xls-Table_S4-Unnamed_1
Genes (699): CETN2, CLSPN, ESCO2, HMGCR, PRKCI, RPL9, SORBS2, H1-1, NOC4L, HSF1, CNOT1, GPC5, SDHC, NDUFA12, XPO1, RGS2, CSF2RA, CXXC4, UNC5C, LILRA2, ANLN, KLF12, SCAPER, DENND2C, RAD51AP1, NHLRC2, ADAMTSL3, FBXL8, SFXN1, WDHD1, TGFB2, RUNX2, ACAT2, FAM43A, DYNC2H1, SGO1, MACC1, NUP62CL, IL17RD, H2AC13, ZNF254, LYSMD2, TTN, GPR55, CEMIP2, HES1, CKAP2L, SEPTIN11, ETV5, SHISA5, TMA16, WDR33, QTRT2, PDE4D, UHRF2, FANCL, MRM1, DDAH1, TRA2B, MOXD1, KIAA0513, PPIAL4A, ALOXE3, TSLP, ZWILCH, SLC35G1, RIIAD1, ZFYVE16, KRTAP5-4, USB1, FAT2, FBXO5, RAB3IP, PBK, ITGAL, CCL3, TDRD1, DEPDC1B, NRP1, CCDC14, ZNF680, PTHLH, FEV, SHISAL1, SETDB1, RFC3, ATP8A1, H2AZ1, H2AC16, FAM177B, KPNA2, WWC3, AARS2, EXT1, PPEF2, H3C11, MYLIP, RBFOX2, EIF2S3, TMEM67, TCERG1, LIG3, GALM, CKS2, ADM, OR7D4, SPRYD4, CPSF6, RGSL1, TCTN2, NDFIP2, BIRC5, PPIA, TNS2, ZNF607, H2BC11, RYR2, NT5C3B, CARNMT1, RPS19, RFX5, LRRC49, PTGES, KIAA1328, C10orf71, PLS1, RPL36A, KARS1, CDH8, MANSC1, PPIP5K2, EFEMP1, FTHL17, CNTRL, PARP16, PRPF4, ANKRD36B, CXorf38, IQSEC3, ATG2A, NPM3, ISL1, TPK1, NME9, APH1A, WFDC2, NBAS, CCDC6, SPAG5, CES2, PHACTR2, ABCE1, PAN3, TMEM71, HELLS, CEP57, CDYL, TTC17, SHROOM2, LYPLA2, OR2D2, DIAPH3, MSH2, H4C3, FIRRM, OR7D2, RBM39, MYL2, BUB1, RBMX, XRCC2, ESR1, ITGB3BP, KLC4, DHRS3, TMEM38A, ARRDC3, PKD1L1, SPMIP3, CENPE, VWDE, NADK2, H4C6, HMMR, EXOC6, PLEKHB1, RUNX1, PUS10, FANCC, SPC25, THADA, MELK, SLF1, FGF9, FUT8, AIP, CNTNAP1, ITGA2, DKC1, RPL39, FEZF1, TAF1D, H4C13, SPMIP8, DIAPH1, ALG10, ATXN3, PLPP3, BEGAIN, JUNB, PCP2, BCAT1, NDRG1, RAI2, SHANK2, OR2J2, ZNF177, BGN, CYP27A1, KIAA0825, FBN1, RHOQ, NEUROG1, C4orf46, ASF1A, SLC25A40, KLRB1, CPLANE2, SMC1A, PCLAF, TOP2A, CENPW, HERC2, H2AC17, RLIM, THAP5, ENDOD1, RING1, CDH3, NRBP2, CCDC25, DCP2, RPS20, ZNF681, NTAN1, CNR2, MAGEB18, BCCIP, RASGRF1, CCDC70, OR2A14, CDKL2, TPX2, SET, DNAJB6, PHF20, ACAP1, ZCCHC7, LRRC8A, CASP3, MACROD2, CADM1, TFDP3, GLCE, CADM3, ZNF510, UBXN6, TSPAN12, MTSS1, POTEF, CCNB2, ZNF354C, PHKA2, RMI1, EBPL, PLXNB2, ACKR5, TRIB2, CPEB1, ANXA3, PTCHD4, SOCS6, NUDT4B, ARFGEF3, KIF20B, PRKX, EXD2, DNAJB13, NARS2, MAP4, LRRN2, TMEM123, TTK, SFMBT2, RELB, NHSL2, RAB3GAP2, FBXL16, HJURP, AMELY, SNRPE, MTCL1, CAMK4, RTRAF, ALG10B, SCAMP1, PCDH8, SOX5, IL40, GUCY1A1, CDC5L, ETFB, RBBP4, SPINT2, OGT, UBR7, SMARCAD1, PEA15, RRAGD, NUP54, TLE1, FAM9A, ATOH8, STK11IP, ADGRF5, TMSB4X, MRE11, ARHGAP11A, ZNF521, CCDC186, TRPA1, ADAMTS10, EEF1A1, SEMA3A, MYO9A, CENPF, ST6GAL1, ZNF518A, KIF9, TYMS, RCOR2, METTL15, STIM2, TMEM158, RNF183, MAP3K4, COMT, H2BC14, CRIM1, ALOX5, OR1A1, PGD, PRDM15, STOML3, ACSL4, RAN, BORA, TBC1D19, PSMG1, CEP112, H1-3, HPS6, CYB5B, MYBL1, PNPT1, ENDOG, HYCC1, ZBBX, SRPK1, SLC4A7, HEG1, H2BC9, TRIM71, BRCA2, FANCI, COX4I2, MRAP2, CCNB1, LPAR6, CENPK, H2BC13, MBD3L2, HMGB2, PITX2, SLC25A47, FRZB, AMBRA1, PDE5A, CEP97, IL33, CHMP4C, DHRS4L2, LAYN, NPAT, EHHADH, MCF2L2, BMF, HS2ST1, ENC1, SPICE1, ARHGAP27, FAT4, TRIM10, MRPL3, NUDCD1, H2BC18, UBE2T, LRCH4, FAM111B, KCNE4, TMEM144, RPL22, FRAT2, SPRY2, IGFBP5, HGFAC, BHLHE40, CEACAM5, CRNKL1, CAND2, SHB, ETV1, DCK, TXNIP, SPR, RRP15, POLR3F, MARCKS, POLR1F, TMEM237, ANK1, KRT17, THUMPD3, KRIT1, NCAPG, CDC6, FBXL4, CHST8, KRTAP27-1, SCN2A, RSPH10B, MCM8, POR, PTP4A1, EGLN3, TCFL5, TTC19, TENT4B, GRM7, PTH2R, ZNF100, H2BC12, ZKSCAN7, EXOSC9, ZNG1A, MGME1, PCNP, COL5A2, MMP20, MCM7, ECT2, KNTC1, GGH, GET4, PRPS1L1, DMD, ST3GAL5, EIF3M, C6orf58, MUCL1, CCDC107, LIMK1, HELB, SRXN1, KDM5C, SNRPN, TMPO, FCMR, BBS2, RIMS2, FAM47C, SLC5A3, CCT4, CENPU, ACVR2B, ABI2, STRBP, SMCHD1, NRF1, ASB11, GASK1B, FANCM, ANAPC1, MCM6, POLR3H, ZNF770, OLIG1, MIS12, RPL30, CHML, HEMK2, P2RX1, OCLN, CHEK1, METAP1D, PANX2, EZH2, SLITRK2, NUF2, SHCBP1L, HPGD, PRB3, DBR1, SNRPF, MSMO1, ZNF649, HIPK2, RPS11, BST1, KIAA0930, SEMA5A, POLQ, FRAS1, TAAR1, PHF14, NUSAP1, KCTD11, C20orf96, CHST1, RNF169, SLC9A4, SAP30L, CDKN3, PPARGC1A, AGAP4, PPP1R3F, MRPL38, RALGPS1, CABIN1, APOC3, VWA8, PDGFC, UBE2NL, RGS13, SFN, KLHL23, SEC24D, CCNE2, TAF1C, GINS1, KRTAP5-2, IPO13, LIN54, SLC38A3, PHOX2A, CCDC18, HEYL, KIF18A, INTS7, SLC35E3, CEP57L1, CYP4F3, MYO3A, ANKRD36, A4GNT, EXO1, BMP6, PTMA, RPL24, BRIP1, PLD3, LAMB1, MICAL3, PRKACB, PRG4, TCEAL6, CRYAB, CCDC80, SLC22A23, SULF2, GPNMB, GPM6B, SMARCA1, RPS27, MACIR, HACE1, RPL6, DROSHA, FYB2, AADAT, GTPBP10, NME5, GFRA2, FBXO39, GMFG, NAB1, ZNF286A, GTF3C3, FAM156A, HTR1E, MEIS1, H4C8, TTC12, CEBPA, PPP3CB, CARS2, TOMM70, TLE5, MRPS16, RTTN, MBD5, TSN, TC2N, C4orf17, MCM4, ANXA6, H4C2, ZNF598, OLA1, C7orf33, LAMA1, CEACAM6, NFIB, TMEM229B, PLK4, EIF1B, KCTD20, SGCG, CYP26A1, NCOA7, KRTAP3-2, MAD2L1, CSE1L, SMC2, RAP1GAP, H2AC11, MAGI2, SEMA3E, OR5AK2, MBNL3, DHX57, CENPO, CHRNA6, MDH1B, MTERF3, CDCA7, PPA1, ARLN, ATR, ACVR2A, RFC1, ZGRF1, PRTFDC1, ZRANB3, KDM6A, FAM217A, DCTN4, SLFN13, SYNDIG1L, C3AR1, ADAMTS19, H3C8, RNF122, TIGD5, MXD1, MAP3K19, OR2T33, DEPDC4, KCNT2, LRRC40, CPAP, SCCPDH, BLOC1S5, H2AC8, CHRFAM7A, IMPDH1, MED4, GLRA2, HNRNPF, TTC14, PRSS50, CSPP1, SGK1, KIF23, EIF4E3, AEBP2, KIF11, COL25A1, MAF, ARHGEF26, XRN2, ASPM, CFDP1, ADAM22, AHI1, TMEFF1, UBE2N, IL11, CEP55

Column: 12864_2015_1783_MOESM3_ESM.xls-Table_S5-Node1_gene_symbol_of_one_node
Genes (175): ANP32E, CBX5, SLC13A5, P3H2, KNL1, LGALS7, LRRCC1, CEP128, STMN1, KIF5C, CPT1C, DUSP6, DUSP12, LHFPL6, TRPM7, PSTPIP1, FAM13B, ACSM3, CDCA7L, C2CD5, SLC7A11, POC1A, ZNF385B, PRIM1, LMTK1, ANXA8, EPHA4, SIAE, CCL1, UPK1B, STON2, PLAC9, RGL1, PEX1, OLFM4, GDPD5, GFRAL, SPHKAP, ZNF440, OSTF1, TSGA10IP, S100A14, SEMA7A, GALNT6, TAF1A, OR1E2, CASR, NUMB, TTR, ZEB1, NF1, TRIM24, CPLX1, SERINC4, RPS6KA4, ZFAND5, SLC24A4, CEACAM8, LAMC2, ASTN1, CSTF3, STX12, ATAD2, TUBA1B, BROX, NMNAT2, TLL1, ASB10, LDLRAD4, RPL5, ADAM8, VOPP1, ACP5, HMGB1, BMP8A, HLCS, RAD21, CFAP141, PLOD2, LAMB3, PPIH, FSCN1, AOPEP, GUCA2B, MND1, FAM20A, ABLIM1, ANAPC7, GART, MAPK14, IGFBP2, TMC8, SLC15A1, P4HA2, TRIT1, ADAMTS6, CPM, EML5, LIN28A, MOV10L1, WDR19, ZBTB1, ADAMTS14, AHNAK2, KRT82, H3C2, ITPKB, RNPC3, FANCD2, RASL11B, KLF6, ZFP28, SEMA6A, OTX2, MEX3C, LCP1, THOC3, PXDC1, KRTAP10-12, MCM10, ZNF551, PUS7L, ZNF415, RSAD1, LILRB2, GPSM2, AURKA, CASS4, HOXC9, ABHD17C, SBNO2, TTF2, NKAIN1, FCHO1, PPID, ING1, GCA, PRAMEF4, TMEM214, CABP4, C1orf115, BNC1, CPE, FTL, VWDE, CCNB1IP1, ESPNL, UNC5B, TMEM95, FNTA, MBNL1, NAA15, INSYN1, NABP1, TRMT6, SLC16A7, YES1, R3HDML, CMC2, ZFP36, SUV39H2, MPO, TTC21B, AFAP1, ABCB8, ZNF426, RAB19, PFKFB3, ALOX5AP, PALMD, SGCE, FAIM2, ST6GAL2, KCNA6, ZNF780A

Column: 12864_2015_1783_MOESM3_ESM.xls-Table_S5-Unnamed_1
Genes (158): CEP128, PRIM1, RFX3, ZNF440, UPK1B, CASS4, CDCA7L, HIP1, GFRAL, NAA15, KRTAP10-12, ABCB8, ZNF704, PLOD2, PHEX, MAPK14, SCML4, ITPKB, ESPNL, GATA1, AFAP1, CCL1, CFAP141, CPE, FNTA, SLC24A4, SGCE, VWDE, AOPEP, DLX5, P4HA2, GART, CMC2, ABCA1, LCP1, GAL3ST4, GCA, TTC21B, KIF4A, EFNB1, LMTK1, TACC1, ABLIM1, C2CD5, SH3KBP1, RBP1, BNC1, CEACAM8, GALNT6, THOC3, MEX3C, SLC7A11, PXDC1, PPID, SLC15A1, MBNL1, LILRB2, NMNAT2, KIF5C, POC1A, YES1, TMEM95, ZNF426, KCTD16, HMGN5, PIP5K1B, WDR19, EPHA4, AKAP14, LDLRAD4, IFT74, ZFAND5, LGALS7, MOV10L1, ADGRF4, FTL, RASL11B, INSYN1, MUSK, P3H2, ADAM8, DNAAF4, MND1, RAD21, PAGE2, LHCGR, CENPH, ST6GAL2, KNL1, RPL5, TLL1, H3C2, ZYX, AURKA, TSGA10IP, OSTF1, CSTF3, OTX2, PSTPIP1, RPS6KA4, PEX1, TBC1D31, PXYLP1, HLCS, ZBTB1, FHIP2B, FAM20A, ADAMTS6, FCHO1, MFHAS1, LMTK2, ASTN1, TRIM24, CASR, RIOK1, GABRE, SLC13A5, CPLX1, NF1, SLC16A7, TUBA1B, BZW2, SEMA6A, DEK, TTR, OR1E2, CPT1C, ZNF551, ACP5, NABP1, ANXA8, ASB10, SIAE, ZNF385B, S100A14, HMGB1, ZFP28, CDC25C, FANCD2, KRT82, ATAD2, CBX5, SDK1, R3HDML, STON2, AHNAK2, RSAD1, FSCN1, SBNO2, LRRCC1, SPHKAP, TRPM7, PUS7L, ZEB1, FAM13B, KCNA6, TMEM214, FAIM2

Column: 12864_2015_1783_MOESM3_ESM.xls-Table_S6-Gene_Symbol_gene_symbols
Genes (1278): MRE11, MYL2, ZNF610, CHEK1, PRB3, GNPTG, LSG1, STAC2, H2AZ1, PLXNB2, EXOC6, ARHGEF26, GCNT1, METAP1D, SCAMP1, CXorf38, EGLN3, RUNX2, HMGXB3, OR56A5, RAB3GAP2, PTDSS2, ADAMTS19, DNAJB6, UHRF2, PRAMEF7, GPR39, DUSP1, KLC4, ZNF79, MRM1, RUNX3, GPR55, CDC25A, VWDE, HMCN1, PPIP5K2, ATP6AP1, HYLS1, NAB1, CDC6, GPNMB, PIGS, DNPH1, KIF20B, CCL3, KIAA0930, HELLS, TC2N, GCM1, MYOF, MRAP2, MCM8, DHFR, TRERF1, TPD52L1, MAGEB18, DDIT4, USB1, PCLAF, CST6, UBE2T, USP30, ZMAT4, CSRP1, DEPDC4, LRCH4, CFAP126, BLTP3A, CCDC34, SMARCAD1, KDM5C, H2BC18, AMOTL1, ZFP69B, HNRNPA1, ASB11, GLOD4, PHACTR2, CLEC4A, LIMA1, KLF8, ARFGEF3, NIBAN1, ZNF254, GEMIN5, MDH1B, TM4SF20, SPAG5, THAP1, SFXN1, TRMO, LENEP, LIMS2, DNAJB13, ZNF684, ADAMTS10, CHRNA6, BIRC5, DCAF4, ATR, PNPT1, H2AC13, ITGB3BP, MYOT, PUM1, CDKN3, TTC19, BUB1B, CDC45, FGG, AMELY, SLC25A37, TMEM237, SLU7, RRAGD, CRIM1, ISOC1, LEO1, DNAAF10, H2BC12, CENPK, EHHADH, GPC5, LRRC40, NRP1, B2M, PLEKHB1, SPMIP3, RTTN, MCM6, AIP, OSGEPL1, PHOX2A, RING1, ZBTB35, SLC4A7, MACIR, LYPD2, GMFG, APH1A, H2AC18, RBFOX2, H2AC17, SNRPF, SPRED2, ZNF180, ANKRD34B, TMEM71, EIF1B, CCDC25, CEP57L1, SCN2A, IL11, MAF, SCGB2A1, TMEM144, ZNF681, CPA5, RUNX1, KRIT1, NBPF14, RPS27, TYROBP, HMGXB4, TRIM71, BTN3A3, CCDC6, CT47A6, MICAL3, MPI, CHST14, SH3BP1, RIT1, SLC35D1, PPIAL4A, SEC24D, FGF8, GTF3C3, H4C8, GPR148, MRPL40, TTC14, TPK1, RAPGEF4, ATP8B1, GUCY1A1, LGALS9B, ST6GAL1, DTL, H1-3, ILF2, PLPP3, IQSEC3, PEBP1, PCP2, ETV1, TAAR1, ZIK1, WARS2, RGSL1, RRM2, ZNF670, CCT4, SVOP, RABL3, SAAL1, CRHBP, UGT8, SCAPER, KRTAP27-1, CLIP4, USP13, INTS7, TANC1, SEMA3A, CEMIP2, FBXO5, FBN1, FANCI, CWF19L2, H1-5, SPSB1, MFAP3L, ACAD9, CEP95, SOX5, MSH2, RMND5B, SRSF1, ZFP62, C20orf96, NOC4L, GPR161, NDP, EEF1A1, ZNF177, THUMPD3, SNRPE, LYSMD2, RASGRF1, KRTAP3-2, PRTFDC1, KIAA1328, ZNF829, FXYD4, AEBP2, BMF, OTUD6A, DSG2, TIMP1, PARP16, TMEM67, FAM111A, MCOLN2, RAB3IP, TNNT1, APOBEC3G, H4C2, RPL17, TDRD5, ACAP1, SNTG2, OR4F15, CD82, HMMR, SLC35G1, XPO1, ABCD3, IER3, TEC, BPHL, RRP15, FANCC, PCLO, IL17RD, MCM7, NARS2, SLC4A4, HFM1, SYTL1, OR5AK2, SLC13A4, SAFB2, MOXD1, PITX2, DHRS4, NPAT, KIAA0513, PCNP, NEUROG1, RAP1GAP, DCC, SULF2, GARIN2, ATG2A, SPOCK1, TRPA1, PLA2G4A, GAP43, MX1, RTRAF, SHANK1, CEACAM6, MSMO1, GINS4, SMCHD1, MFSD2A, CKAP2L, BCAR3, SHANK2, FBL, CCNB2, SLC2A4RG, RNF169, POLR3F, SGO1, LRP1, LRRC49, PCDH8, MBNL3, KCTD20, H4C3, SOD2, CDH3, BUB1, MPHOSPH9, PPARGC1A, MACC1, NCBP3, PUS10, PIK3R1, H4C13, PBXIP1, ARLN, ANXA6, SERINC2, DEFB104A, MEIS1, DDX31, ZNF512, METTL15, PDE5A, HEMK2, FAT4, EML2, DNAJC9, ANK1, ARSF, SMARCA1, GDPGP1, TNFRSF19, PRKCI, ALOX5, ATP8A1, TRIM45, CBLB, KLF12, CCDC14, CKS1B, HAO1, MRPS16, ATP1B1, HEATR3, SAP30BP, TMSB4X, POFUT3, TSPAN5, WDR36, KCNA7, GABRQ, ANXA3, SMC2, XRCC2, NWD2, LAYN, AHI1, TMEM221, THAP5, RPLP2, C3AR1, ZCWPW1, ZFYVE16, ENC1, FCMR, KRT19, ITGA2, SHISAL1, HECTD4, ARHGAP11B, TENM4, CEP57, FAM180B, SEMA5A, DKC1, HPS6, RPL30, CENPF, MPV17L2, WDR3, TRIM10, WNT2B, FBXO48, BIN2, CSF2RA, RPL9, SLC25A40, ZGRF1, RPS19, ADAMTSL3, ESR1, BRCA2, RHOQ, MYORG, ZNF660, PDE10A, CHMP4C, TLE1, CFAP107, BMP4, SORBS2, FRZB, CPSF6, RAB4B, RNF122, LRRN2, NKAIN2, SHCBP1L, NADK2, AP1AR, SPC25, XAGE2, CSPP1, CLEC10A, MMP16, RPS2, PRDM16, BPY2, RBM39, NUP62CL, C1orf162, GALM, KLRB1, EEF2K, PDC, HERC3, MGME1, MYH10, KRTAP5-4, CASP2, TSN, PGAM4, CCDC70, SLAMF7, TLR5, CPLANE2, RIMS2, WDR82, MRPL38, KNTC1, FANCM, TMEM229B, MTBP, MIS18BP1, FKBP11, TMEM63B, EFEMP1, PLBD1, MARCKS, RPRD1B, CFAP57, CDC5L, RMI1, RAD51AP1, H2BC11, BMP6, TWF1, CDYL, CES2, KCNH5, SNRPN, PTCHD4, FRAS1, DCP2, SASS6, MIS18A, CERS6, AVIL, GNL3L, ACYP2, MSI2, PSMG1, PEA15, SLITRK2, CTDSPL, ARRDC3, H4C6, SRXN1, ZNF408, CCDC80, ZWILCH, TCERG1, AJUBA, NDC80, EZH2, CHN2, LRR1, PPP1R12B, RMDN2, PAN3, GRIA4, FANCF, SLC22A23, PRSS50, ODR4, UBN2, FAM9A, FAM156A, CETN2, C10orf67, PLK4, SLF1, POMC, LRRC32, ASPM, ZCCHC7, RPAP3, MIS12, GNL3, SELENOM, RDH11, TGFB2, CFAP300, RALGPS1, SHISA5, FANCL, COQ3, ACVR2B, ARL9, GINS1, VPS52, LCN8, PEX26, TSLP, KIF9, HJURP, HM13, PRRX1, HEYL, ESCO2, RNASEH2A, LRIG3, GPM6B, UBE4B, ADAMTS12, ACOT4, AADAT, SPRY2, GSDME, PHF14, RPL7, KCTD11, INVS, RBBP9, SLC9A4, SMARCE1, ZNF682, SMC3, NDUFA12, H2BC13, UBE2O, DROSHA, FBXL4, NUDCD1, TENT4B, POTEM, TXNIP, CHRFAM7A, OR7C2, TP53AIP1, MBTPS1, EDN1, PKD1L1, RAD51B, TMEM205, ST6GALNAC5, PPP3CB, NRBP2, GFRA2, CABIN1, ZNF100, JMJD1C, TRA2B, HTR1E, THRAP3, NFIB, CRYAB, EXD2, TTK, FAM199X, ANKRD36B, AIDA, ZNF649, UBXN6, TNNI3, MAPRE3, ABCE1, F5, ZBED8, SCML2, MAP3K20, C18orf54, HGFAC, WWC3, RPL6, DDAH1, COL25A1, FAM180A, RFX5, NAP1L3, LAMB1, ADGRF5, BEGAIN, ASF1A, POLR1F, COMMD9, SGK1, ADAM7, HMGN3, THAP10, SRR, PHF20, C7orf33, ZFP36L2, OLIG1, ALOXE3, LARGE1, CAMK4, H1-1, PLD3, UBE2NL, GSTK1, SVEP1, FAM177B, FEV, IMPDH1, RBMX, KCNT2, CREG2, OR51T1, TMEM158, FHIP1A, MIF, SCCPDH, CASP3, CEP152, IL33, ENDOG, KARS1, CEP97, ZFP37, ASB4, CENPE, ZNF566, TNFSF15, TYMS, TMEM41A, CXXC5, ABI2, DDX11, TTC17, PIGU, MCTP2, LPAR6, CCT6A, SETDB1, HELB, SLC5A3, PTGES, FAHD1, IPCEF1, LIMK2, PDE7B, TSPAN12, RFC3, MAB21L1, EXT1, NUDCD3, SHB, APOC3, HMGB2, SHROOM2, GLRA2, CEBPA, CDH8, ATXN3, NHLRC3, FBXL16, C4orf17, CLDN18, SPA17, USP17L2, GTPBP10, C4orf36, NASP, PELP1, EMILIN2, WDR26, TRIB2, KIF11, PTH2R, KIF14, ANKRD36, INTS4, ERCC6L, WDHD1, TTN, CEP112, TMTC4, RPL24, ADIPOQ, CYB5B, KRT17, QTRT2, ZNF518A, NETO2, CADM3, CHST8, EDRF1, ZNF346, GID4, EXOC2, PLS1, FIRRM, LAPTM4A, LAMA1, EBPL, RELB, LDLRAD2, FAM86B2, CHST9, TMEFF1, CNTRL, ANKRD18A, PDSS2, ISL1, DCHS1, LENG8, ID1, CARNMT1, SNX29, OR7E24, SEMA3E, SERTAD4, OCLN, WDR33, IGFBP5, PPIA, TRMT13, FAT2, PPA1, C6orf58, POLR3H, B4GALNT2, RAN, HEG1, TTPA, MYBL1, H2AC8, ETFBKMT, CNN3, FRAT2, ITGAL, OTUD3, DACH1, SERPINA1, BORA, DMC1, DCAF11, ZNF99, SLC38A8, DDX39A, LGALS9C, NRF1, EFCAB11, SOCS6, ATG13, PANX2, DYNC2H1, CCDC117, CCDC186, ETFB, PRDM15, IPO13, MAPK8IP1, KDM6A, CFAP144, CDC7, PRKAA2, PUM2, SLC25A47, RAB11FIP1, ANKRD31, FAM217A, CENPU, PTPN2, MMP20, PRPS1L1, TOP2A, MYO9A, ZNF607, CENPW, ARHGAP27, ZBBX, CCNE2, ALG10, CLIC3, CEACAM4, AMBRA1, ECT2, OR7D2, PDE4D, NME9, DIAPH3, ZMYND12, TAF1C, PHF3, PRKACB, SLC38A7, B4GALT1, CDC14A, ACAT2, CHML, TFDP3, NRXN1, ERCC6L2, POTEE, EIF2S3, LCN12, BCAT1, MYLIP, ACBD7, LYPLA2, NFIA, INPP5A, TNS2, CEP55, MBD6, NDFIP2, GLCE, NIPSNAP3B, DHFR2, PRG4, EXO1, PPP1R3F, STIM2, MTSS1, CNOT1, MPPED2, THBS1, SCHIP1, DIAPH1, SMC1A, GET4, OR2A14, DDR2, ACBD6, CYP7A1, PRKAR2B, ZNF770, RAPGEF3, GTPBP3, BBOX1, TMEM123, MUCL1, MAD2L1, BTF3, NUDT4, CCR6, DMD, NTAN1, NAALAD2, MANSC1, NUP54, OR1A1, VWA8, FMO4, HS2ST1, TMPO, LRRC8A, CDKL2, CATSPER1, GALNT15, CDCA7, TTC12, EYA3, HUS1B, MYO3A, HS6ST2, LILRA2, STK11IP, C10orf71, PYDC2, IFRD2, EPB41L4A, TMA16, ACVR2A, CEP83, ARHGAP11A, MBD5, SFMBT2, ANAPC1, FYB2, NHS, PGD, HERC2, MAP3K19, RPL39, MBD3L2, FBXO6, OLA1, SLC26A4, ACP4, COL5A2, POTEF, HHAT, FAM43A, CHST1, SLC9B2, FAM13C, RYR2, CTTNBP2NL, CLEC2D, PPEF2, SPMIP8, HAT1, PTBP2, MAPK8IP2, LIN54, ASAH2, CPEB1, NREP, LTA4H, H2BC21, POLQ, CADM1, NT5C3B, CPAP, THBD, NF1, H3C11, ZRANB3, PRPH2, RGS13, SLC35E3, HMGCR, CSE1L, PPIP5K1, NPR3, SET, CEACAM5, HTRA1, ZKSCAN7, TMEM38A, CCN1, ARID4A, TLE5, FBXO39, RAI2, CAPSL, H2AC16, FGF9, AAK1, DLGAP5, WDR76, ADAM22, RAVER2, RCL1, CYP4F3, CLSPN, CCNB1, HSPBAP1, MRPL3, MED4, FEZF1, IRS2, UNC5C, FOSL2, RPP30, NXPE4, NDRG1, OR2A12, RILP, LIMK1, CEP85L, GGH, ACSL4, AGAP4, CYP27A1, SDHC, EIF4E3, KIF18A, ZNF559, C4orf46, CAND2, TTLL10, DENND2C, HYCC1, NGDN, KPNA2, MINDY4, ALPL, EEF1AKMT2, BLOC1S5, TCFL5, OGT, ZNF680, FBXL8, OR9G4, MELK, HNRNPF, TMEM69, NPM3, CYTH2, GAB1, GASK1B, CCDC15, OXR1, LRRC37A2, MCM4, POR, CNTNAP1, DHRS4L2, CFDP1, IL40, ACKR5, ERG, RNF183, DNAH14, SPRYD4, CAVIN4, CYP26A1, SELENOS, DCBLD2, AKAP1, EHD3, ST3GAL5, ZNG1A, CNR2, PAAF1, THYN1, REX1BD, NBAS, ZNF780B, DAGLB, CCDC107, P2RX1, PCDH11Y, MTERF3, FUBP1, RIIAD1, NCAPG, ZNF286A, MLYCD, JUNB, HNRNPDL, ADM, RPL22, NUDT4B, NUFIP1, BHLHE40, BRIP1, ZNF598, SFN, SGCG, TPX2, A4GNT, PTMA, RSPH10B, ENPP7, SRPK1, DMTF1, MACROD2, ENDOD1, DRAM1, C12orf42, PRPF4, ZNF345, SLC38A3, RPL13, RND2, TOMM70, VCL, KLHL23, TIGD5, NHSL2, EMC10, LIG3, CXXC4, ZNF404, KCNE4, PTHLH, COX4I2, ZNF148, PADI3, HPGD, CRNKL1, SULT1A2, DET1, RPL36A, HSD3B2, ZNF510, LGI1, CNBD1, FTHL17, RLIM, CENPO, ZNF280B, RPS11, PRC1, EIF3M, LDHB, XRN2, H2BC9, STOML3, RCOR2, DCK, ATOH8, GRM7, TBC1D19, PIEZO2, RBBP4, CFAP43, ETV5, PDGFC, EXOSC9, PSMG2, TFAP2A, SECISBP2L, ATP1A2, ZNF521, MRPL32, SPINT2, EYS, ETF1, NECTIN4, BBS2, COMT, PCNX2, HACE1, FBLN5, CRYBA2, DEFB109B, NCAPG2, DCTN4, KIF4B, KLF9, EPS8, SLFN13, AGO3, SMARCA2, FAM47C, ANKRD22, USP1, HSF1, TTC8, VWA2, OR2T33, DEPDC1B, PHKA2, SEMA4B, UBR7, CARS2, CCDC18, DHX57, IQCB1, AMY2B, TMPRSS12, SPR, OR1J1, ERCC8, HIPK2, ST8SIA4, TCEAL6, SKP2, MAP4, KRTAP5-2, H2AC11, OR2D2, NUSAP1, CENPV, PLSCR1, ZP4, ALG10B, SYNDIG1L, SPICE1, H3C8, CDK4, ETNK2, OR2J3, ZNF354C, NES, AARS2, HES1, VCAN, ANLN, REXO1, NHLRC2, MYH11, UTP4, WFDC2, UBE2N, STRBP, OXSR1, H2AC21, NR2C1, RHBDD2, SAP30L, RFT1, PEG3, CKS2, BGN, MMP21, NCOA7, H4C14, SLC9D1, BST1, OR7D4, THADA, CAMKMT, PLEKHH2, OR2J2, FAM111B, ATP6V0D1, DHRS3, TDRD1, NOA1, DISC1, NME5, H3C7, RGS2, MCF2L2, NHP2, RFC1, PRKX, DDX55, INHBB, DVL2, DBR1, ID4, RPS20, SLC16A9, NUF2, SERPINB9, MAP3K4, H2BC14, ANGPTL7, DEFB114, CHMP2A, TAF1D, MTCL1, NR5A2, PBK, GNA11, TSGA10, MAGI2, REP15, VRK3, FUT8, KIF23, ZNF547, BCCIP, ADAMTS18, NIF3L1, MXD1, KIAA0825, PTP4A1, TCTN2
